Paper: PMC12549338 (part 1 of 2)
Gene lists read by software from the paper's tables and supplementary files (Rummagene). Names were converted to human gene symbols, whatever the organism studied; row order is not kept.

Column: 44294_2025_106_MOESM2_ESM.xls-Cytotrophoblast_DEG-Unnamed_0
Genes (2151): A2M, AAK1, ABCA1, ABCF1, ACADVL, ACBD3, ACBD6, ACIN1, ACOX1, ACSL3, ACSS1, ACTB, ACTG1, ACTN1, ACTN4, ACTR2, ACTR3, ADAM10, ADAMTS1, ADAMTS6, ADAMTSL4, ADAR, ADD3, ADGRG1, ADH5, ADI1, ADIRF, ADM, ADNP, ADRB1, ADRM1, AEBP2, AFF4, AFG3L2, AGFG1, AGL, AGO2, AHCYL1, AHI1, AHNAK, AHR, AHSA1, AK3, AKAP13, AKAP9, AKIRIN1, AKR1B1, ALAS1, ALDH7A1, AMD1, AMOT, AMOTL1, AMOTL2, ANAPC11, ANAPC16, ANAPC5, ANK3, ANKLE2, ANKRD11, ANKRD12, ANKRD17, ANO6, ANP32A, ANP32B, ANP32E, ANXA1, ANXA11, ANXA2, ANXA5, ANXA6, ANXA7, AP1B1, AP2A1, AP2A2, AP2M1, AP2S1, AP3D1, APEX1, APH1A, APLP2, APMAP, APP, APRT, ARF1, ARF3, ARF4, ARF5, ARF6, ARGLU1, ARHGAP21, ARHGAP23, ARHGAP32, ARHGAP5, ARHGDIA, ARHGEF12, ARID1A, ARID1B, ARID3A, ARID3B, ARID4B, ARID5B, ARIH1, ARIH2, ARL15, ARL4A, ARL5B, ARL6IP1, ARL6IP4, ARL6IP5, ARMCX3, ARPC1B, ARPC2, ARPC3, ARPC5, ARPC5L, ARPP19, ARRDC3, ASAH1, ASAP1, ASH1L, ASPH, ASS1, ASXL1, ATF3, ATF4, ATF7IP, ATF7IP2, ATIC, ATMIN, ATOX1, ATP13A3, ATP1A1, ATP1B3, ATP2A2, ATP2B1, ATP5F1A, ATP5F1B, ATP5F1C, ATP5F1D, ATP5F1E, ATP5IF1, ATP5MC1, ATP5MC2, ATP5MC3, ATP5ME, ATP5MF, ATP5MG, ATP5MJ, ATP5MK, ATP5PB, ATP5PD, ATP5PF, ATP5PO, ATP6AP1, ATP6V0B, ATP6V0D1, ATP6V0E1, ATP6V1B2, ATP6V1C2, ATP6V1E1, ATP6V1G1, ATRAID, ATRX, ATXN7L3B, AUP1, AURKAIP1, AZIN1, B2M, B4GALT1, BABAM1, BAG1, BAG3, BAIAP2, BANF1, BASP1, BAX, BAZ1A, BAZ1B, BAZ2A, BBX, BCAM, BCAP31, BCL9L, BCLAF1, BCORL1, BDP1, BEX3, BEX4, BHLHE40, BIRC6, BLCAP, BLTP1, BMP7, BMPR2, BNIP2, BNIP3, BOD1L1, BPTF, BRD2, BRD4, BRD7, BRI3, BRWD1, BSG, BTF3, BTG1, BTG2, BTG3, BUD31, BZW1, BZW2, C11orf58, C12orf57, C19orf53, C1GALT1, C1QA, C1QB, C1QBP, C1orf115, C6orf62, C7, CADM1, CALD1, CALM1, CALM2, CALM3, CALR, CALU, CAMK2G, CAMSAP2, CAND1, CANX, CAP1, CAPN1, CAPN6, CAPRIN1, CAPZA1, CAPZB, CARHSP1, CASP4, CAST, CAV1, CAVIN1, CBX1, CBX3, CBX4, CBX5, CCAR1, CCDC186, CCDC32, CCDC47, CCDC80, CCL4, CCN1, CCN2, CCNC, CCND1, CCND3, CCNDBP1, CCNE1, CCNI, CCNL1, CCNL2, CCT2, CCT3, CCT4, CCT5, CCT6A, CCT7, CCT8, CD151, CD164, CD24, CD2AP, CD36, CD46, CD47, CD55, CD59, CD63, CD81, CD93, CDC37, CDC42, CDC42EP4, CDH1, CDH5, CDK12, CDK13, CDK2, CDK2AP2, CDK6, CDKN1A, CDKN1C, CDV3, CEBPA, CEBPB, CEBPD, CELF1, CEMIP2, CENPF, CENPX, CEP152, CFDP1, CFL1, CFLAR, CGA, CHCHD2, CHD1, CHD2, CHD4, CHML, CHMP1B, CHMP2A, CHMP4B, CHPF, CHPT1, CIRBP, CITED2, CKAP4, CKS2, CLDN4, CLDN7, CLIC1, CLIC3, CLIC4, CLINT1, CLIP1, CLK1, CLSTN1, CLTA, CLTB, CLTC, CMIP, CMTM6, CNBP, CNDP2, CNN3, CNOT1, CNOT6L, COASY, COBLL1, COL14A1, COL15A1, COL1A1, COL1A2, COL21A1, COL3A1, COL4A1, COL4A2, COL6A1, COL6A2, COL6A3, COLEC12, COMMD6, COMT, COPA, COPB1, COPB2, COPE, COPS9, COPZ1, COTL1, COX20, COX4I1, COX5A, COX5B, COX6A1, COX6B1, COX6C, COX7A2, COX7A2L, COX7B, COX7C, COX8A, COXFA4, COXFA4L3, CPD, CPEB4, CPNE1, CPVL, CREB3L2, CREBBP, CREM, CRIM1, CRK, CROT, CRTAP, CRYBG1, CSDE1, CSE1L, CSF2RA, CSF3R, CSNK1A1, CSNK1D, CSNK1E, CSRNP1, CSRP1, CSRP2, CST3, CSTB, CTDNEP1, CTDSPL, CTNNA1, CTNNAL1, CTNNB1, CTNNBL1, CTNND1, CTSA, CTSB, CTSC, CTSD, CTSL, CTTN, CUL1, CUTA, CUX1, CXCL8, CYB5R1, CYB5R3, CYCS, CYFIP1, CYSTM1, CYTH3, DAB2, DACT2, DAG1, DARS1, DAZAP1, DBI, DCAF6, DCAF7, DCN, DCP2, DCXR, DDA1, DDB1, DDIT3, DDOST, DDT, DDX1, DDX17, DDX18, DDX21, DDX24, DDX27, DDX3X, DDX42, DDX46, DDX5, DDX6, DEGS1, DEK, DENND4C, DENR, DEPP1, DGKD, DHCR24, DHX15, DHX36, DHX9, DIAPH1, DIAPH2, DICER1, DLG1, DLG5, DLK1, DLX5, DNAJA1, DNAJA2, DNAJB1, DNAJB11, DNAJB14, DNAJB4, DNAJB6, DNAJB9, DNAJC21, DNAJC3, DNAJC7, DNAJC8, DNMT1, DNMT3A, DOCK8, DOCK9, DPP4, DR1, DSC2, DSC3, DSG2, DSP, DST, DSTN, DUSP1, DUSP14, DUSP5, DUSP6, DUSP9, DUT, DVL3, DYNC1H1, DYNC1I2, DYNC1LI2, DYNLL1, DYNLL2, DYNLRB1, DYRK1A, E2F4, ECH1, ECHDC2, ECHS1, ECI1, EDF1, EDNRB, EEA1, EEF1A1, EEF1B2, EEF1D, EEF2, EFCAB14, EFEMP1, EFHD1, EFNA1, EGFL6, EGFL7, EGFR, EGR1, EHD1, EI24, EID1, EIF1, EIF1AX, EIF1B, EIF2AK1, EIF2S2, EIF2S3, EIF3A, EIF3B, EIF3D, EIF3E, EIF3F, EIF3G, EIF3H, EIF3I, EIF3J, EIF3K, EIF3L, EIF3M, EIF4A1, EIF4A2, EIF4A3, EIF4B, EIF4E, EIF4EBP2, EIF4G1, EIF4G2, EIF4H, EIF5, EIF5A, EIF5B, ELAVL1, ELF1, ELF3, ELL, ELL2, ELOB, EMC1, EMC10, EML4, ENO1, ENPEP, ENPP1, ENSA, ENTPD6, ENY2, EP300, EPAS1, EPB41L3, EPHB4, EPS8L1, EPS8L2, ERC1, ERF, ERGIC3, ERH, ERP29, ERRFI1, ERVH48-1, ERVW-1, ESRRA, ESRRG, ETF1, ETFA, ETFB, ETS2, ETV5, EWSR1, EXOC1, EXPH5, EXTL2, EZR, F11R, F13A1, F3, F5, FABP4, FABP5, FAM107B, FAM120A, FAM133B, FAM13A, FAM184A, FAM234A, FAM53C, FAM89A, FAR1, FASN, FAT1, FAU, FBL, FBLN1, FBN1, FBN2, FDFT1, FDPS, FERMT2, FIS1, FKBP1A, FKBP2, FKBP4, FKBP5, FLNB, FLOT2, FLT1, FMNL2, FMR1, FN1, FNBP1L, FNBP4, FNDC3B, FOS, FOSB, FOSL2, FOXC1, FOXN3, FOXO4, FOXP1, FRAS1, FRMD4A, FRMD4B, FRMD6, FRYL, FSTL1, FTH1, FTL, FUCA1, FUS, FXR1, FXYD3, G3BP1, G3BP2, GAA, GAB1, GABARAPL1, GABARAPL2, GABRE, GADD45A, GADD45B, GADD45G, GADD45GIP1, GALM, GALNT1, GALNT11, GANAB, GAPDH, GAPVD1, GARRE1, GATA2, GATA3, GATAD2A, GCC2, GCM1, GDF15, GDI2, GFPT1, GGCT, GGCX, GGH, GGNBP2, GHITM, GJA1, GJA5, GLDC, GLG1, GLI3, GLS, GLUD1, GLUL, GM2A, GNA11, GNA12, GNAI2, GNAQ, GNAS, GNB1, GNG11, GNG12, GNG5, GNL1, GNS, GOLGA2, GOLGA4, GOLGB1, GOLIM4, GOLPH3, GORASP2, GPBP1, GPC1, GPC3, GPR157, GPX3, GPX4, GRAMD2A, GRB2, GRHL1, GRINA, GRN, GRSF1, GSDME, GSE1, GSPT1, GSTO1, GSTP1, GTF2B, GTF2I, GUK1, GXYLT1, H1-10, H2AJ, H2AX, H2AZ1, H2AZ2, H3-3A, H3-3B, H4C3, HACD3, HADHA, HADHB, HAPSTR1, HCLS1, HDAC2, HDGF, HDLBP, HEBP2, HECTD1, HELLS, HELZ, HERPUD1, HES1, HEXA, HEXB, HEXIM1, HGF, HIC2, HIF1A, HINT1, HK1, HLA-A, HLA-B, HLA-C, HLA-E, HM13, HMGA1, HMGB1, HMGB2, HMGB3, HMGCR, HMGCS1, HMGN1, HMGN2, HMGN3, HMOX1, HNRNPA0, HNRNPA1, HNRNPA2B1, HNRNPA3, HNRNPAB, HNRNPC, HNRNPD, HNRNPDL, HNRNPF, HNRNPH1, HNRNPH3, HNRNPK, HNRNPL, HNRNPM, HNRNPR, HNRNPU, HNRNPUL1, HOMER1, HOOK3, HP1BP3, HPS5, HSBP1, HSD17B1, HSD17B4, HSP90AA1, HSP90AB1, HSP90B1, HSPA1A, HSPA1B, HSPA2, HSPA4, HSPA5, HSPA8, HSPA9, HSPB1, HSPB8, HSPD1, HSPE1, HSPH1, HTATSF1, HUWE1, HYOU1, IARS2, ID1, ID2, ID3, ID4, IDH1, IDH2, IDI1, IER2, IER3, IER5, IER5L, IFI27, IFI6, IFITM2, IFITM3, IFRD1, IGDCC3, IGF1R, IGF2BP3, IGFBP1, IGFBP3, IGFBP5, IK, IL6ST, ILF2, ILF3, IMPDH2, INF2, INPPL1, INSIG1, INSR, INTS1, INTS6, IPO5, IPO7, IQGAP1, IQGAP2, IRF1, IRF2BP2, IRF3, IRF6, IRS2, IRX2, ISCU, ISM2, IST1, ISYNA1, ITGA6, ITGAV, ITGB1, ITGB4, ITGB5, ITIH5, ITM2B, ITM2C, ITPR2, ITPRIPL2, JARID2, JPT1, JPT2, JTB, JUN, JUNB, JUND, JUP, KANK1, KANK4, KAT6A, KCNN4, KCTD12, KDELR1, KDELR2, KDM2A, KDM4B, KDM5A, KDM5B, KDM6B, KDSR, KHDRBS1, KHSRP, KIAA0040, KIAA0319L, KIAA1217, KIF5B, KLF10, KLF2, KLF4, KLF5, KLF6, KLHL42, KMT2C, KPNA2, KPNA4, KPNA6, KPNB1, KRAS, KRT18, KRT19, KRT23, KRT7, KRT8, KTN1, L1TD1, LAMA2, LAMA5, LAMB1, LAMC1, LAMP1, LAMP2, LAMTOR1, LAMTOR4, LAMTOR5, LAPTM4A, LARGE2, LARP1, LARP1B, LARP7, LATS2, LCMT1, LCOR, LDHA, LDHB, LDLR, LENG8, LEPROT, LGALS1, LGALS3, LGALS3BP, LGMN, LGR4, LGR5, LIFR, LIMA1, LIMK2, LIN28B, LMAN1, LMAN2, LMCD1, LMNA, LMO4, LMO7, LPCAT3, LPP, LRATD1, LRP1, LRP2, LRP5, LRPAP1, LRPPRC, LRRC59, LRRC75A, LRRFIP1, LSM14A, LSM3, LSM4, LSM7, LSR, LUC7L3, LUM, LY6E, LYPLA1, MACF1, MACROH2A1, MAFB, MAFF, MAGED1, MAGED2, MAN1A2, MANF, MAP1B, MAP1LC3B, MAP2K2, MAP2K3, MAP3K12, MAP3K20, MAP4, MAP4K4, MAP7D1, MAP7D2, MAPK14, MAPK1IP1L, MAPK3, MAPRE1, MARCHF6, MARCKS, MARVELD3, MAST4, MAT2A, MBD3, MBNL1, MBNL2, MBNL3, MCFD2, MCL1, MCM2, MCM3, MCM4, MCM5, MCM7, MCRIP2, MDH2, MDM2, MDM4, MED13, MED4, MEPCE, MESD, MEST, MET, METAP2, MFAP1, MGAT1, MGLL, MGST3, MICALL1, MIDEAS, MIDN, MIF, MIMS2, MINDY2, MKI67, MKNK2, MLEC, MLF2, MLLT1, MLLT6, MME, MMP14, MMP15, MORC4, MORF4L1, MORF4L2, MPC2, MPDU1, MPHOSPH8, MPP1, MPP7, MPRIP, MPZL1, MRFAP1, MRNIP, MRPL14, MRPL20, MRPL27, MRPL33, MRPL4, MRPL51, MRPL57, MRPS15, MRPS21, MRPS26, MRPS34, MRPS6, MSI2, MSN, MSX2, MT2A, MTCH1, MTMR10, MTPN, MTR, MTUS1, MXD1, MXD4, MYCBP2, MYH10, MYH9, MYL12A, MYL12B, MYL6, MYLIP, MYO1C, MYO7A, MYO9B, MYOF, MYORG, MZT2B, N4BP2, N4BP2L2, NAA38, NABP1, NACA, NAMPT, NAP1L1, NAP1L4, NAPA, NARS1, NASP, NCBP3, NCOA3, NCOA4, NCOR1, NCSTN, NDRG1, NDUFA1, NDUFA10, NDUFA11, NDUFA2, NDUFA3, NDUFA5, NDUFA6, NDUFAB1, NDUFB1, NDUFB10, NDUFB11, NDUFB2, NDUFB4, NDUFB7, NDUFB9, NDUFS5, NDUFS6, NDUFS8, NDUFV1, NDUFV2, NEDD4L, NEDD8, NEDD9, NELFCD, NENF, NET1, NEU1, NF1, NFAT5, NFATC2IP, NFE2L1, NFE2L2, NFE2L3, NFKB1, NFKBIA, NFKBIZ, NHP2, NIBAN2, NIPBL, NISCH, NKTR, NMT1, NOLC1, NONO, NOP53, NOP56, NOP58, NPC2, NPEPPS, NPLOC4, NPM1, NR2F1, NR2F2, NR2F6, NR4A1, NR4A3, NRBP1, NRDC, NREP, NRIP1, NRK, NRP1, NRP2, NSA2, NSD3, NSFL1C, NSRP1, NUCB1, NUCKS1, NUCLEOLIN, NUDC, NUDT22, NUDT4, NUFIP2, NUMA1, NUP153, NUP58, NUSAP1, NXF1, OAZ1, OBSL1, OGA, OLR1, ORMDL1, OS9, OST4, OTUB1, OVOL1, P2RX4, P4HB, PA2G4, PABPC1, PABPC4, PABPN1, PACSIN2, PAFAH1B1, PAFAH1B2, PAGE4, PAICS, PAIP2, PAK2, PAPOLA, PARD3, PARD6B, PARK7, PARP1, PARP14, PAWR, PBRM1, PBX1, PCBP1, PCBP2, PCF11, PCM1, PCNA, PCSK7, PCYOX1, PDAP1, PDCD4, PDCD6, PDE4DIP, PDIA3, PDIA4, PDIA6, PDK4, PDLIM1, PDS5A, PDXDC1, PDXK, PDZD2, PEBP1, PECAM1, PEG10, PEG3, PERP, PET100, PFDN1, PFDN2, PFDN5, PFKL, PFN1, PGAM1, PGAP6, PGD, PGK1, PGP, PHACTR2, PHACTR4, PHAX, PHB1, PHB2, PHF20, PHF3, PHIP, PHKB, PHLDA2, PHLDB2, PHPT1, PICALM, PIK3C2A, PIK3CB, PIK3R1, PIM1, PIP5K1A, PISD, PITHD1, PITPNA, PITPNB, PKIB, PKM, PKN2, PKP3, PLAAT3, PLAGL1, PLCG2, PLEC, PLIN2, PLIN3, PLK2, PLK3, PLPP3, PLTP, PLXNB1, PMAIP1, PNISR, PNN, PNP, PNPLA2, PNPLA8, PNRC1, PNRC2, POLR2A, POLR2E, POLR2L, POM121, POMP, POR, PPA1, PPFIA1, PPFIBP1, PPIA, PPIB, PPIF, PPIG, PPM1G, PPP1CA, PPP1CB, PPP1R10, PPP1R12A, PPP1R13L, PPP1R14B, PPP1R15A, PPP1R15B, PPP2CA, PPP2R1A, PPP2R2A, PPP4R2, PPP4R3A, PPP6R3, PRDM2, PRDX1, PRDX2, PRDX3, PRDX4, PRDX5, PRDX6, PRELID1, PRKAR1A, PRKCSH, PRKCZ, PRKDC, PRLR, PRMT1, PRMT2, PRP4K, PRPF38B, PRPF40A, PRPF8, PRR13, PRRC2B, PRRC2C, PRSS8, PSAP, PSIP1, PSMA1, PSMA3, PSMA4, PSMA7, PSMB1, PSMB2, PSMB3, PSMB4, PSMB5, PSMB6, PSMB7, PSMC1, PSMC3, PSMC4, PSMC5, PSMC6, PSMD1, PSMD11, PSMD13, PSMD14, PSMD2, PSMD3, PSMD4, PSMD7, PSMD8, PSME1, PSME2, PSTPIP2, PTBP1, PTBP3, PTDSS1, PTGES, PTGES3, PTMA, PTMS, PTP4A1, PTP4A2, PTPN1, PTPN11, PTPN12, PTPN14, PTPRF, PTTG1IP, PUM1, PUM2, PXN, PYURF, QKI, QPRT, RAB11A, RAB11B, RAB11FIP1, RAB14, RAB1A, RAB1B, RAB21, RAB2A, RAB31, RAB5A, RAB5B, RAB5C, RAB7A, RAB8A, RABAC1, RABEP1, RABL6, RAC1, RACK1, RAD21, RAD23A, RAD23B, RAI14, RALBP1, RAN, RANBP1, RANBP2, RAP1B, RAPGEF1, RAPGEF2, RASA1, RASL11B, RASSF6, RB1CC1, RBBP4, RBBP6, RBBP7, RBM15B, RBM17, RBM25, RBM3, RBM39, RBM42, RBM47, RBM5, RBM8A, RBMS1, RBMX, RBPJ, RBPMS, RBX1, RCN1, RCN2, RCOR1, RDH11, RDH13, RDX, REEP5, REL, RER1, RERE, REX1BD, RGS2, RHEB, RHOA, RHOB, RHOBTB1, RHOBTB3, RHOC, RHOU, RIF1, RIMKLB, RIOK3, RNASE1, RND3, RNF10, RNF213, RNF43, RNH1, RNMT, RNPEP, RNPS1, ROCK1, ROCK2, ROMO1, RP2, RPIA, RPL10, RPL10A, RPL11, RPL12, RPL13, RPL13A, RPL14, RPL15, RPL18, RPL18A, RPL19, RPL21, RPL22, RPL22L1, RPL23, RPL23A, RPL24, RPL26, RPL27, RPL27A, RPL28, RPL29, RPL3, RPL30, RPL31, RPL32, RPL34, RPL35, RPL35A, RPL36, RPL36AL, RPL37, RPL37A, RPL38, RPL39, RPL4, RPL41, RPL5, RPL6, RPL7, RPL7A, RPL7L1, RPL8, RPL9, RPLP0, RPLP1, RPLP2, RPN1, RPN2, RPS11, RPS12, RPS13, RPS14, RPS15, RPS15A, RPS16, RPS17, RPS18, RPS19, RPS19BP1, RPS2, RPS20, RPS21, RPS23, RPS24, RPS25, RPS26, RPS27, RPS27A, RPS27L, RPS28, RPS29, RPS3, RPS3A, RPS4X, RPS5, RPS6, RPS6KA5, RPS7, RPS8, RPS9, RPSA, RRAGC, RRBP1, RSBN1L, RSF1, RSL1D1, RSRC2, RSRP1, RTF1, RTN3, RTN4, RTRAF, RXRA, RYBP, S100A10, S100A11, S100A13, S100A6, S100A9, S100P, S1PR2, SAFB, SAMD4B, SAP18, SAR1A, SARAF, SASH1, SAT1, SBNO1, SCAF11, SCAMP2, SCARA3, SCARB2, SCIN, SDC4, SDCBP, SDF2L1, SDF4, SEC11A, SEC22B, SEC31A, SEC61A1, SEC61B, SEC61G, SEC62, SEC63, SECISBP2, SECISBP2L, SEL1L, SEL1L3, SELENOF, SELENOK, SELENOP, SELENOS, SELENOW, SEM1, SEMA3F, SEMA6A, SEMA6D, SEPTIN11, SEPTIN7, SEPTIN8, SEPTIN9, SERBP1, SERF2, SERINC1, SERINC2, SERP1, SERPINB6, SERPINB9, SERPINE1, SERPINE2, SERPINF1, SERPINH1, SERTAD1, SESN2, SET, SETD2, SETD3, SETD5, SETX, SF1, SF3B1, SF3B2, SF3B5, SF3B6, SFPQ, SGK1, SH3GLB1, SH3GLB2, SHISA5, SIAH1, SIAH2, SIK3, SIL1, SINHCAF, SIVA1, SKIL, SKP1, SKP2, SLBP, SLC12A9, SLC13A3, SLC13A4, SLC16A1, SLC16A12, SLC19A1, SLC19A3, SLC1A5, SLC20A1, SLC20A2, SLC22A11, SLC25A1, SLC25A25, SLC25A3, SLC25A36, SLC25A5, SLC25A6, SLC26A2, SLC27A2, SLC29A1, SLC2A1, SLC35B4, SLC38A1, SLC38A10, SLC38A2, SLC38A9, SLC39A1, SLC39A10, SLC39A7, SLC3A2, SLC40A1, SLC43A2, SLC44A1, SLC44A2, SLC52A1, SLC5A3, SLC5A6, SLC67A1, SLC6A4, SLC7A6, SLC9A1, SLIRP, SLK, SLTM, SMAGP, SMARCA1, SMARCA2, SMARCA4, SMARCA5, SMARCC1, SMARCD2, SMC1A, SMC3, SMC4, SMCHD1, SMDT1, SMG1, SMOC1, SMS, SMYD2, SND1, SNRNP200, SNRNP70, SNRPB, SNRPB2, SNRPC, SNRPD1, SNRPD2, SNRPD3, SNRPE, SNRPF, SNRPG, SNU13, SNX17, SNX2, SNX27, SNX3, SNX5, SNX6, SOCS3, SOD1, SOD2, SON, SOX4, SP6, SPAG9, SPARC, SPARCL1, SPCS1, SPCS2, SPCS3, SPEN, SPG21, SPG7, SPINT1, SPINT2, SPP1, SPPL2A, SPPL3, SPTAN1, SPTBN1, SPTSSA, SPTY2D1, SQSTM1, SREK1, SRF, SRGN, SRP14, SRP72, SRRM1, SRRM2, SRSF1, SRSF10, SRSF11, SRSF2, SRSF3, SRSF4, SRSF5, SRSF6, SRSF7, SRSF9, SS18, SSB, SSBP1, SSBP3, SSR1, SSR2, SSR4, SSRP1, SSU72, ST13, ST14, STAG2, STARD10, STAU1, STIP1, STK17A, STK24, STK26, STMN1, STOM, STOML2, STS, STT3B, SUB1, SUCLG1, SUCO, SUGT1, SUMO2, SUN1, SUPT16H, SUPT5H, SUPT6H, SURF4, SUZ12, SVEP1, SWAP70, SYAP1, SYF2, SYMPK, SYNCRIP, SYNE2, SYNGR2, SYPL1, SYT7, SZRD1, TACC1, TACC2, TACSTD2, TAF15, TAF1D, TAGLN2, TALDO1, TAOK1, TAPBP, TARDBP, TAX1BP1, TBC1D9, TBCA, TBL1X, TBL1XR1, TBX3, TCAF1, TCEA1, TCEAL4, TCEAL8, TCEAL9, TCERG1, TCF21, TCF25, TCF4, TCF7, TCF7L2, TCIM, TCP1, TDRP, TEAD1, TECR, TENM3, TENT5A, TES, TET2, TFAM, TFAP2A, TFAP2C, TFCP2L1, TFDP2, TFEB, TFG, TFPI, TFPI2, TFRC, TGFBR1, TGFBR3, TGIF1, TGM2, TGOLN2, THBS1, THOC2, THRAP3, TIMM13, TIMM8B, TIMMDC1, TIMP1, TIMP2, TIMP3, TINAGL1, TINCR, TJP1, TKT, TLE3, TLE4, TLE5, TLK1, TLN1, TM9SF3, TMA7, TMBIM1, TMBIM6, TMED10, TMED2, TMED4, TMED9, TMEM107, TMEM167A, TMEM245, TMEM248, TMEM258, TMEM259, TMEM263, TMEM59, TMEM63A, TMOD3, TMPO, TMSB10, TMSB4X, TMT1A, TNFAIP3, TNFAIP8, TNKS2, TNPO1, TNRC6A, TNRC6B, TNS3, TOB1, TOB2, TOMM20, TOMM7, TOP1, TOP2A, TOP2B, TOR1AIP2, TP53, TP53I11, TPI1, TPM1, TPM3, TPM4, TPP1, TPR, TPST2, TPT1, TRA2A, TRA2B, TRAF4, TRAM1, TRAM2, TRAPPC1, TRIM28, TRIM29, TRIM33, TRIM44, TRIO, TRIOBP, TRIP11, TRIP12, TRIR, TRMT112, TSC22D1, TSC22D2, TSC22D3, TSPAN13, TSPAN9, TSPYL2, TTC3, TUBA1B, TUBA1C, TUBB, TUBB4B, TUFM, TUFT1, TULP4, TUSC3, TUT4, TXN, TXN2, TXNIP, TXNL1, TXNL4A, TXNRD1, TYMS, U2AF2, U2SURP, UBA1, UBA52, UBAC1, UBAP2, UBAP2L, UBASH3B, UBB, UBC, UBE2A, UBE2B, UBE2D3, UBE2G2, UBE2H, UBE2I, UBE2J1, UBE2K, UBE2L3, UBE2M, UBE2N, UBE2R2, UBE2S, UBE2Z, UBE4B, UBL5, UBQLN1, UBR4, UBR5, UBXN1, UBXN4, UFC1, UFM1, UGP2, UPF1, UPF2, UQCR10, UQCR11, UQCRB, UQCRC1, UQCRC2, UQCRFS1, UQCRH, UQCRQ, USP10, USP14, USP22, USP25, USP34, USP36, USP47, USP48, USP53, USP7, USP8, USP9X, UTRN, UXS1, VAMP2, VAMP8, VAPA, VAV3, VCAN, VCL, VCP, VDAC1, VDAC2, VGLL1, VGLL3, VGLL4, VIM, VMP1, VPS28, VPS35, VSIR, VTI1B, VWA1, WAC, WAPL, WARS1, WASF2, WDFY3, WDR1, WDR26, WDR43, WDR45B, WDR6, WDR82, WDR83OS, WEE1, WIPF2, WIPI2, WLS, WNK1, WSB1, WTAP, XAGE2, XAGE3, XBP1, XPO1, XRCC5, XRCC6, XRN2, YAP1, YBX1, YBX3, YIPF3, YIPF6, YME1L1, YPEL3, YPEL5, YTHDC1, YTHDF2, YTHDF3, YWHAB, YWHAE, YWHAG, YWHAH, YWHAQ, YWHAZ, YY1, ZBTB10, ZBTB44, ZBTB7A, ZC3H13, ZC3H15, ZEB2, ZFAND5, ZFAT, ZFHX3, ZFP36, ZFP36L1, ZFP36L2, ZFX, ZKSCAN1, ZMAT2, ZNF106, ZNF165, ZNF207, ZNF217, ZNF326, ZNF331, ZNF451, ZNF609, ZNF638, ZNF703, ZNF706, ZNHIT1, ZNRF3, ZYX

Column: 44294_2025_106_MOESM5_ESM.csv--X
Genes (116): AADAC, AADACL2, ACOT4, AGPAT1, ANAPC15, ANKRD37, AOX1, ASTE1, ATF1, ATP2C2, ATP6V1D, AZI2, B3GALT4, BCAP31, BIN2, BTBD16, CAMK2N2, CCDC127, CD82, CHI3L2, CLDN16, CLIC5, CLNS1A, COL1A1, COPS6, CORO2A, CP, CSNK2A2, CXXC1, CYP4B1, CYSLTR2, DDIT4L, DIRAS2, DNAJC3, DPH3, DYNC1LI1, EMC7, ERP44, FBLN5, FCN3, FEZ1, FGF10, GABRB1, GATM, GBP3, GID4, GLB1, GNA14, GSTZ1, GTF2A1, HK1, HMGN4, HYOU1, IFIT1, IGFBP6, IGSF8, INO80D, LAMC3, LEO1, LMAN2, LRRC15, LRRC55, LRRN3, MEDAG, MNT, MPPE1, MXRA5, NEK11, NIPAL3, NTRK2, OCEL1, OMG, OPRK1, OR7C1, OTUB2, OXGR1, PANX1, PCMT1, PELI3, PIGK, PLEKHJ1, PRDX1, PSMC3, PTGR1, RAB34, RNASE11, RPA4, RSL24D1, RSPH3, RTN3, RWDD4, SCCPDH, SCN11A, SEC11C, SERPINA3, SIAE, SLC12A2, SLC1A3, SLC26A6, SLC29A3, SNRNP25, SPDYE2, SPDYE5, SRY, ST8SIA6, STBD1, TCEAL1, TMBIM1, TMEM147, TMPPE, TNFAIP8, TOR1B, TWSG1, UXT, VPS25, ZNF554
